Paper: PMC13789303
Gene lists read by software from the paper's tables and supplementary files (Rummagene). Names were converted to human gene symbols, whatever the organism studied; row order is not kept.

Column: v1.xml-Table_1-Gene_Name
Genes (9): SRC, ITGB3, MAP2K3, ITGAV, PTK2, TNF, MAPK9, NFKB1, MMP2
